Paper: PMC8131848
Source: Rummagene, which extracts columns of genes from supplementary tables. Genes are given as human symbols even where the study used another organism, and not in the table's order.

Column: Table_1.xlsx-table_S1-Table_S1_2516_differentially_expressed_genes_between_AML_and_healthy_samples
Caption: individual IRGs and OS and 72 of them were of potential prognostic value ( **Table S3**)  Univariate Cox analysis of 199 differentially expressed IRGs  Click here for additional data file
Genes (1489): A1BG, AARSD1, ABCB10, ABCB6, ABCC1, ABHD16A, ABHD17A, ABHD5, ABI3, ABTB1, ACAA1, ACAD11, ACAP1, ACP5, ACSL1, ACTA1, ADAM19, ADAM8, ADAP1, ADGRE3, ADGRG3, ADM, ADNP, ADORA2A, AFF1, AGAP3, AGO4, AHDC1, AHNAK, AHR, AIM2, AK1, AKAP11, AKTIP, ALAS2, ALB, ALDH18A1, ALDH2, ALDOA, ALDOC, ALKBH6, ALOX5, ALOX5AP, ALPL, AMDHD2, AMN1, AMY2B, AMZ2, ANAPC11, ANAPC15, ANG, ANGPT1, ANKHD1, ANKHD1-EIF4EBP3, ANKMY2, ANKRD17, ANKRD28, ANKRD37, ANKZF1, ANO9, ANP32B, ANXA1, ANXA2, ANXA3, ANXA5, AP1M1, AP3S2, APBA3, APBB1, APEX1, APLP2, APOBEC3A, APOBEC3G, APPL1, AQP9, ARFGEF2, ARFRP1, ARG1, ARHGAP24, ARHGAP26, ARHGAP9, ARHGEF18, ARHGEF6, ARID1A, ARID5A, ARL6IP4, ARL6IP5, ARMCX6, ARPC4, ARPC4-TTLL3, ARPC5, ARPIN-AP3S2, ARSG, ASGR1, ASH1L, ATAD2, ATAD5, ATG101, ATOX1, ATP2B4, ATP5MC3, ATP5MF, ATP5PD, ATP6V0C, ATP6V0D1, ATP6V0E2, ATP8B4, ATXN7L3B, AURKAIP1, AZI2, AZU1, B2M, B4GALT6, BAALC, BACC1, BAG1, BAHCC1, BANP, BASP1, BBC3, BCAS4, BCKDHA, BCL2A1, BCL2L1, BCL3, BCL6, BDP1, BECN1, BEST1, BEX4, BIN1, BIN3, BLK, BLOC1S1, BLTP2, BLTP3A, BMAL1, BMI1, BMX, BOLA2, BOLA2-SMG1P6, BOLA2B, BOLA3, BORCS8-MEF2B, BPI, BRF1, BRI3, BSCL2, BTAF1, BTNL8, BZW2, C11orf98, C12orf57, C15orf40, C18orf32, C19orf25, C1QB, C1QTNF4, C1orf122, C20orf96, C3orf80, C4A, C4B, C5AR1, C5AR2, CA4, CALR, CAMK1, CAMP, CAMTA1, CANX, CAPN3, CAPRIN1, CARD16, CARHSP1, CARS1, CARS2, CASP2, CASP4, CAST, CASTOR1, CAT, CBS, CBX5, CBX7, CCAR1, CCDC107, CCDC12, CCDC159, CCDC200, CCDC32, CCDC88A, CCDC88B, CCL3, CCL3L1, CCL4, CCL4L2, CCND2, CCNDBP1, CCNI, CCNJL, CCNK, CCPG1, CCR7, CCZ1, CCZ1B, CD163, CD177, CD22, CD226, CD24, CD247, CD27, CD274, CD300A, CD34, CD38, CD40, CD48, CD59, CD6, CD68, CD69, CD7, CD70, CD79A, CD81, CD84, CD8A, CD8B, CDA, CDC26, CDC34, CDC42EP3, CDCA7, CDK11A, CDK3, CDK6, CDKN2D, CEACAM1, CEACAM21, CEACAM3, CEBPA, CEMIP2, CEP20, CERKL, CERS4, CERS6, CFD, CFLAR, CHCHD10, CHCHD5, CHD1L, CHFR, CHI3L1, CHI3L2, CHIT1, CHKB, CHLSN, CHML, CHMP2A, CHMP4A, CHST15, CIDEB, CIMAP1B, CINP, CITED2, CKAP2, CKAP4, CLEC11A, CLEC4D, CLEC4E, CLIC3, CLINT1, CLK3, CLN3, CLSTN1, CLU, CMC1, CMC2, CMC4, CMTM2, CMTM5, CNDP2, CNST, CNTNAP3, CNTRL, COA8, COL18A1, COL9A3, COMMD3-BMI1, COMMD4, COPS9, CORO7, COTL1, COX17, COX20, CPA3, CPNE5, CPSF6, CPT1A, CPT1B, CPXM1, CR1, CREB5, CREG1, CREM, CRIP1, CRISP3, CRISPLD2, CRYAB, CSE1L, CSNK1D, CSNK2B, CTRL, CTSG, CTSH, CTSW, CTTN, CXCL16, CXCR1, CXCR2, CXCR5, CYB561A3, CYB5A, CYBC1, CYP27A1, CYP4F3, CYP51A1, CYREN, CYSTM1, CYTIP, CYTL1, DAAM2, DAPK2, DBNDD2, DBNL, DCAF16, DCAF7, DCK, DCTN3, DDIT4, DDT, DDX17, DDX21, DDX47, DEF8, DEFA1, DEFA1B, DEFA3, DEFA4, DEK, DENND11, DENND2D, DEPTOR, DERL2, DES, DGAT2, DGKA, DHRS13, DIABLO, DMKN, DMPK, DMTN, DMWD, DNAAF9, DNAH17, DNAJB2, DNAJC17, DNAJC25-GNG10, DNLZ, DNMT3B, DNTT, DTX2, DTX3, DUSP1, DUSP6, DYRK4, DYSF, EAF2, EBI3, EBLN2, ECE1, ECHDC2, ECHDC3, EDEM3, EEF1B2, EEF1D, EEF1G, EEF2, EFEMP2, EGFL7, EGLN2, EGR1, EHD1, EIF2S3, EIF3A, EIF3C, EIF3CL, EIF3F, EIF4E, EIF4EBP2, ELANE, ELAPOR1, ELF1, ELK3, ELOC, ELOF1, EMB, EMC3, EMC6, EML2, ENO2, ENO3, ENTPD1, EOLA1, EP300, EPB42, EPDR1, EPHB1, EPM2AIP1, EPN1, EPSTI1, ERG, ERLIN1, ERMP1, ESF1, ESYT1, ESYT2, ETFB, ETV6, EVL, EXOSC4, EXT1, F5, F8A1, FAAP20, FADD, FAM156A, FAM162A, FAM177A1, FAM204A, FAM20A, FBXO44, FBXO7, FCAR, FCER1A, FCER2, FCGR1A, FCGR2A, FCGR2B, FCGR2C, FCGR3A, FCGR3B, FCMR, FCRL5, FCRLA, FDX2, FEZ1, FFAR2, FGD2, FGFBP2, FGR, FKBP8, FLCN, FLOT1, FLT3, FLT3LG, FOLR3, FOS, FOSB, FPR1, FPR2, FTH1, FUNDC2, FUT4, G0S2, GABARAP, GABARAPL1, GABARAPL2, GADD45B, GADD45G, GALK1, GANAB, GAPT, GATA2, GBP1, GBP2, GCA, GCHFR, GCSAML, GET4, GFI1, GFUS, GGT1, GIMAP1-GIMAP5, GIMAP5, GK, GLRX, GLT1D1, GMPR, GNA15, GNAQ, GNG10, GNG2, GNGT2, GNL3L, GNLY, GNPTAB, GOLIM4, GOLPH3, GOPC, GOSR2, GP1BB, GP9, GPAT4, GPATCH11, GPR146, GPR160, GPR84, GPS2, GPSM1, GPX3, GRAP, GRAP2, GRIK5, GRK5, GSE1, GSTM2, GSTZ1, GTF2H2C, GTF2H4, GTF2IRD2, GTF2IRD2B, GUCY1A1, GUK1, GYPB, GYPC, GZMB, GZMH, GZMM, H1-2, H2AC18, H2AC19, H2AC25, H2AJ, H2BC12L, H2BC18, H3-3A, H4C11, H4C14, H4C15, H4C9, HACD4, HAGH, HAUS7, HBA1, HBA2, HBB, HBG1, HBG2, HBM, HBQ1, HCAR2, HCAR3, HCFC1, HDAC10, HDDC2, HEATR5B, HELZ, HELZ2, HHEX, HILPDA, HINT1, HINT2, HIPK1, HIPK3, HK3, HLA-DQA1, HLA-F, HMGA1, HMGN3, HMOX1, HNRNPAB, HOXA5, HOXA6, HOXA9, HP, HS1BP3, HSD11B1, HSD17B7, HSF4, HSH2D, HSP90AA1, HSP90AB1, HSPA1A, HSPA1B, HSPA6, HTATIP2, HTATSF1, IAH1, ICAM3, ID3, IER3, IFI27, IFI27L2, IFI30, IFITM1, IFITM2, IFITM3, IGF2BP2, IGF2R, IGFBP7, IGFLR1, IGLL1, IKBKG, IL16, IL18R1, IL18RAP, IL1R1, IL1R2, IL1RN, IL21R, IL2RB, IL32, IL3RA, IL4R, ILF2, ILK, IMPDH2, INAFM2, INKA1, INKA2, INO80B, INO80C, INO80D, INO80E, IPO4, IPO7, IRAG1, IRF2BP2, IRF9, ISCU, ISG15, ISG20, ISY1-RAB43, ITGA4, ITGA6, ITIH4, ITM2B, ITM2C, IZUMO4, JAML, JARID2, JDP2, JMJD6, JOSD2, JPT1, JUND, JUP, KCNE1, KCNJ15, KCNK17, KHDRBS1, KIF11, KIF5B, KIFC3, KIT, KLC1, KLF10, KLF6, KLK1, KLRD1, KLRK1, KMT2A, KREMEN1, KRT1, KRT23, KRTCAP2, KYNU, LAMTOR4, LAPTM4A, LARP1, LAT, LCK, LCN2, LDB1, LEF1, LEPROT, LGALS3, LGALS9C, LGMN, LILRA2, LILRA5, LILRA6, LILRB1, LILRB3, LILRB4, LIME1, LIMK2, LIN37, LIN7A, LITAF, LMO2, LMTK1, LOC102724023, LOC102724594, LPAR2, LPCAT1, LPO, LRCH4, LRG1, LRP5, LRPAP1, LRRC58, LRRK2, LRWD1, LSM12, LSM6, LSMEM1, LSP1, LTA, LTB, LTF, LUZP1, LY9, LYZ, MAD1L1, MAEA, MAL, MALSU1, MAMDC2, MAML3, MAN1A1, MANSC1, MAP1LC3A, MAP2K6, MAP3K1, MAP3K7CL, MAPK13, MAPKAPK3, MARCKS, MARCO, MARVELD1, MAT2A, MATR3, MAVS, MB, MBD2, MBD5, MBOAT2, MBP, MBTD1, MCEMP1, MCL1, MCM2, MCM3, MCM4, MCM6, MCOLN1, MCOLN2, MCTS2, MDM4, MDP1, MED11, MED13L, MEF2B, MEFV, MEI1, MEMO1, MEST, METRNL, MEX3B, MGA, MGAM, MGAT2, MGP, MGST3, MIA2, MIB1, MIB2, MICOS10, MIF, MIS18BP1, MKI67, MLC1, MLEC, MLLT10, MME, MMP23B, MMP24OS, MMP25, MMP8, MMP9, MOB2, MPL, MPO, MPPE1, MPZL3, MRPL22, MRPL23, MRPL38, MRPL46, MRPL52, MRPL53, MRPL55, MRPS11, MRPS18C, MRPS24, MRPS33, MS4A1, MS4A3, MS4A4E, MSL3, MSRB1, MSRB3, MSTO1, MT-CO1, MT-CO2, MT-CYB, MT-ND1, MT-ND2, MT-ND4, MT-ND4L, MT-ND5, MT-ND6, MT1X, MT2A, MTCL2, MTCP1, MTDH, MTFP1, MTG2, MTHFS, MTLN, MTMR3, MTX1, MUSTN1, MVD, MVP, MX1, MX2, MXD3, MXRA7, MYADM, MYB, MYC, MYCN, MYL2, MYL4, MYL6, MYL9, MYO1C, MYO1E, MYO7B, MYOM2, MZT2A, MZT2B, N4BP2, NAA10, NAA60, NACA, NADK, NADSYN1, NAGK, NAIP, NAMPT, NAPA, NARF, NBPF10, NBPF14, NBPF15, NCF1, NCF2, NCOA4, NCOR2, NCR3, NDEL1, NDST2, NDUFA11, NDUFA13, NDUFA3, NDUFA7, NDUFA9, NDUFB1, NDUFB2, NDUFB8, NDUFC2, NDUFS7, NDUFS8, NDUFV2, NECAB2, NEDD4L, NEDD8, NEDD9, NEMP1, NFKB2, NHEJ1, NINJ1, NINJ2, NIPSNAP3A, NLRP6, NME1-NME2, NME2, NMRK1, NOL12, NOLC1, NOMO2, NOMO3, NOP58, NOSIP, NOTCH2NLA, NPEPL1, NPIPA1, NPIPA9, NPIPB12, NPIPB3, NPIPB4, NPIPB5, NPL, NPR3, NQO2, NRAS, NRIP1, NRROS, NSUN7, NTAN1, NTMT1, NTPCR, NUAK2, NUBP2, NUCB2, NUDT22, NUDT4, NUDT4B, NUFIP2, NUP210, OAS1, OASL, OAZ1, OCRL, OGFOD2, OGT, OLAH, OLFM4, OPLAH, OPTN, ORM1, ORMDL2, OSBPL2, OTUD4, OVCA2, P2RX1, P2RX5, P2RY8, PABPC1, PADI2, PAGR1, PAK2, PALM2AKAP2, PAN3, PARP4, PATL2, PBRM1, PCGF5, PCNA, PCOLCE, PCSK7, PDE4DIP, PDLIM2, PDLIM7, PDS5A, PDXK, PDZD4, PDZK1IP1, PEBP1, PECR, PET100, PF4, PFDN6, PFKFB2, PFKFB3, PFKFB4, PFKM, PGA3, PGAM1, PGGHG, PGLYRP1, PHACTR4, PHIP, PHOSPHO1, PI3, PIGT, PIK3R2, PIKFYVE, PINK1, PIP4K2B, PITPNC1, PKD2, PLA2G4B, PLAAT3, PLAUR, PLB1, PLBD1, PLCG1, PLD2, PLEKHF1, PLEKHG3, PLEKHJ1, PLIN2, PLIN5, PLPPR3, PLSCR3, PLXNB2, PLXND1, PM20D2, PMM1, PNN, POLD4, POLE3, POLE4, POLR1F, POLR1H, POLR2F, POLR2I, POLR2J3, POMK, POP4, POR, POU2AF1, PPAN, PPFIBP2, PPIE, PPM1A, PPM1M, PPP1R12C, PPP1R3B, PPP2R5C, PRCP, PRELID1, PRKACB, PRKCZ, PROM1, PRORP, PRP4K, PRR13, PRR5, PRRC2C, PRSS57, PRTN3, PSENEN, PSMA2, PSMA6, PSMB9, PSMC1, PSMD9, PSTPIP1, PTGDS, PTMS, PTPN11, PTPRCAP, PTRH1, PUM1, PUM2, PVRIG, PYURF, QPCT, QTMAN, R3HDM4, RAB11FIP4, RAB20, RAB24, RAB32, RAB3IP, RAB43, RAB44, RAB4B, RAB5IF, RAB7B, RABAC1, RABGEF1, RAP1B, RASA4, RASA4B, RAVER2, RBM14, RBM26, RBM34, RBM38, RBM4, RBP7, RCBTB1, RCC2, REM2, REPS2, REST, RFLNB, RFX7, RFX8, RGL4, RGS1, RGS18, RGS3, RHEX, RHOC, RHOF, RHOH, RINL, RNASE1, RNASE2, RNASE3, RNASEK, RNASET2, RNF125, RNF139, RNF157, ROPN1L, RPL13, RPL17, RPL27A, RPL28, RPL36A, RPL37A, RPL5, RPN2, RPP21, RPRD2, RPS10-NUDT3, RPS19BP1, RPS29, RPSA2, RRAS2, RREB1, RSL24D1, RTN2, RTRAF, RUBCNL, RUNDC3A, RUNX1, RUNX2, RXRA, S100A12, S100A9, S100P, S100Z, S1PR5, SAMD3, SAMHD1, SAP25, SAP30BP, SARNP, SATB1, SCCPDH, SCMH1, SCML2, SCNM1, SDF2, SDHC, SDR39U1, SEC11C, SEC14L1, SECTM1, SELENBP1, SELENOM, SELENON, SELENOW, SEM1, SEMA7A, SERF1B, SERF2, SERGEF, SERPINA1, SERPINB1, SERTAD2, SETDB2, SGSH, SH2B2, SH2B3, SH2D2A, SH2D3A, SH3BGRL, SH3BP5, SH3GLB2, SHANK3, SIGLEC5, SIPA1L1, SIRPB1, SIRT7, SIT1, SKAP1, SKP1, SLAMF1, SLAMF7, SLC11A1, SLC12A9, SLC15A2, SLC15A3, SLC15A4, SLC16A3, SLC16A6, SLC17A9, SLC19A1, SLC25A37, SLC25A39, SLC25A5, SLC26A11, SLC26A6, SLC2A3, SLC31A2, SLC37A3, SLC38A2, SLC39A4, SLC43A2, SLC44A2, SLC45A3, SLC45A4, SLC51A, SLC67A1, SLC6A8, SLC7A1, SLC7A7, SLPI, SLX1A, SLX1B, SMAD2, SMARCAD1, SMARCC1, SMARCD3, SMARCE1, SMC2, SMC3, SMC5, SMIM1, SMIM12, SMIM24, SMIM29, SMIM3, SMN1, SMN2, SMUG1, SNCA, SNF8, SNRNP35, SNTB1, SNX15, SNX8, SOD2, SON, SOS1, SOX12, SOX4, SP110, SP140, SPACA6, SPCS1, SPCS2, SPIB, SPIN1, SPIN4, SPINK2, SPN, SPNS1, SPNS3, SPON2, SPSB3, SQOR, SQSTM1, SRCAP, SRI, SRP19, SRP72, SRP9, SRSF1, SRSF6, SRXN1, SSR4, ST20-MTHFS, ST6GALNAC2, STAG3, STARD10, STARD5, STEAP4, STIMATE, STING1, STK16, STK24, STK26, STT3B, STX1A, STX8, STXBP2, SUCNR1, SULT1A3, SULT1A4, SYNCRIP, SYNE1, SYNE2, SYNGR2, SYPL1, SYTL3, TAF10, TAGLN, TARBP1, TAX1BP3, TBC1D10A, TBC1D3L, TBC1D7, TBCB, TBPL1, TBX21, TCF7, TCIRG1, TCN1, TEC, TEN1, TENT5A, TFEB, TFEC, TFF3, TGFBI, TGFBRAP1, TGOLN2, THAP3, THBD, THOC3, TIMM17B, TLE3, TLR10, TM2D3, TM7SF3, TM9SF1, TM9SF2, TMCC3, TMED3, TMEM106A, TMEM120A, TMEM123, TMEM134, TMEM258, TMEM273, TMEM35B, TMEM40, TMEM86B, TMEM91, TMOD1, TMSB4X, TMT1A, TNFAIP6, TNFRSF10C, TNFRSF13B, TNFRSF14, TNFRSF8, TNFSF12, TNFSF14, TNKS2, TNNI2, TNRC18, TOB2, TOM1, TOMM20, TOMM5, TOMM6, TOP2A, TOP2B, TOP3B, TP53I11, TPD52, TPK1, TPM1, TPP1, TPST1, TPX2, TRAF1, TRAM1, TRAPPC2L, TRAPPC4, TRAPPC5, TREM1, TREML1, TREML2, TREX1, TRH, TRIM34, TRIM69, TRIOBP, TRIP10, TRRAP, TSEN34, TSLIG3C, TSPAN14, TSTD1, TTC4, TUBA4A, TUBA8, TUBB, TUBB2A, TUG1, TXNDC17, TXNDC5, TXNL1, TXNL4A, TYMP, TYMS, TZMP1, U2AF1, UBA52, UBC, UBE2B, UBE2F, UBE2J1, UBE2Q2, UBE2V1, UBL5, UBXN6, UFD1, UHRF1, UNC119, UPF2, UPF3B, UPK3BL1, UPP1, USB1, USO1, USP15, USP24, VAMP8, VAPA, VAT1, VEGFA, VKORC1, VMA12, VMA21, VNN2, VOPP1, VPREB3, VPS36, VRK3, WASF1, WASF2, WBP2, WDR13, WDR43, WDR45, WHR1, WIPI1, WLS, XBP1, XPO6, XRN2, YPEL3, YWHAG, YWHAQ, ZBED11, ZBED4, ZBED6, ZBP1, ZC3H13, ZC3HAV1L, ZDHHC18, ZDHHC19, ZFP36L1, ZFP36L2, ZFPL1, ZGPAT, ZKSCAN8, ZMAT5, ZMIZ1, ZMYM3, ZMYM4, ZMYND8, ZNF121, ZNF146, ZNF22, ZNF410, ZNF460, ZNF609, ZNF618, ZNF70, ZNF775, ZNF780A, ZNG1A, ZNG1B, ZNG1E, ZNG1F, ZNHIT1, ZNHIT3, ZNRD2, ZRANB2, ZSCAN32

Column: Table_1.xlsx-table_S2-Table_S2_199_differentially_expressed_immune-related_genes_between_AML_and_healthy_samples
Caption: individual IRGs and OS and 72 of them were of potential prognostic value ( **Table S3**)  Univariate Cox analysis of 199 differentially expressed IRGs  Click here for additional data file
Genes (155): ACTA1, ADM, AHNAK, ALB, ANGPT1, APOBEC3A, APOBEC3G, AQP9, AZU1, B2M, BCL3, BECN1, BPI, C5AR1, CALR, CAMP, CANX, CAT, CCL3, CCL3L1, CCL4, CCL4L2, CCR7, CD22, CD247, CD40, CD48, CD70, CD79A, CD81, CD8A, CD8B, CHIT1, CLEC11A, CMTM2, CMTM5, CTSG, CXCL16, CXCR5, DCK, DDX17, DEFA1, DEFA3, DEFA4, DES, EBI3, ELANE, FCGR2B, FCGR3A, FCGR3B, FGR, FLT3, FLT3LG, FOS, FPR1, FPR2, GBP2, GNLY, GRAP2, GZMB, HLA-DQA1, HLA-F, HMOX1, HSP90AA1, HSP90AB1, HSPA1A, HSPA1B, HSPA6, ID1, IFI30, IFITM1, IGF2R, IKBKG, IL16, IL18R1, IL18RAP, IL1R1, IL1R2, IL1RN, IL21R, IL2RB, IL32, IL3RA, IL4R, ILK, IRF9, ISG15, ISG20, JUND, KLRD1, KLRK1, LAT, LCK, LCN2, LGMN, LILRB3, LTA, LTB, LTF, LYZ, MARCO, MAVS, MIF, MMP9, MPL, MPO, MX1, MX2, NAMPT, NCOR2, NCR3, NPR3, NRAS, OAS1, OASL, ORM1, PAK2, PF4, PGLYRP1, PI3, PIK3R2, PLAUR, PLCG1, PLXNB2, PLXND1, PRTN3, PSMC1, PTGDS, PTPN11, RBP7, RNASE2, RNASE3, RXRA, S100A12, S100A9, S100P, S100Z, SECTM1, SEMA7A, SLC11A1, SLPI, SOS1, STING1, TEC, TMSB4X, TNFRSF10C, TNFRSF13B, TNFRSF14, TNFRSF8, TNFSF12, TNFSF14, TRH, TYMP, VEGFA, ZC3HAV1L

Column: Table_1.xlsx-table_S3-Table_S3_Univariate_Cox_regression_analysis_for_identified_immune-related_genes_in_the_TCGA-LAML_cohort
Caption: individual IRGs and OS and 72 of them were of potential prognostic value ( **Table S3**)  Univariate Cox analysis of 199 differentially expressed IRGs  Click here for additional data file
Genes (43): ANGPT1, APOBEC3G, AZU1, BCL3, CALR, CANX, CCL3, CCL4, CCL4L2, CD22, CD40, CLEC11A, EBI3, ELANE, FGR, FLT3LG, GBP2, GZMB, HSPA1B, HSPA6, IGF2R, IKBKG, IL1R2, IL21R, ILK, ISG15, ISG20, KLRD1, LTA, LTB, MIF, MPO, MX1, MX2, NCR3, OAS1, OASL, PF4, PLXNB2, S100A9, TNFRSF13B, TRH, ZC3HAV1L

Column: fimmu-12-639634.nxml--id
Caption: IRGs involved in the model were associated with the OS of AML patients ( **Table 2**)  Univariate Cox regression analysis of 17 genes from immune-17 model for overall survival of TCGA-LAML patientsCALRHSPA1BAPOBEC3GMX1ISG20MPOCCL4FGRMIFIGHD5.18IGHV4.39IGHV5.51PLXNB2CLEC11ATRHIL1R2GZMB
Genes (14): APOBEC3G, CALR, CCL4, CLEC11A, FGR, GZMB, HSPA1B, IL1R2, ISG20, MIF, MPO, MX1, PLXNB2, TRH
